Gene lists read by software from the paper's tables and supplementary files (Rummagene). Names were converted to human gene symbols, whatever the organism studied; row order is not kept.

Genes (13): CDH5, GABRG3, IGSF11, IL13, KCNK10, LGALS4, NPAS3, PATJ, PTPRT, RASGEF1B, SMOC2, TADA2A, THAP9
Column: ijms-16-02145.pdf-3-Unnamed_0

Genes (26): ACACA, C17orf78, CARMIL1, CELF4, COL14A1, DSCAM, DSCAML1, GABRG3, HNRNPH3, HOMEZ, IGSF11, IL1RAP, IL5RA, INPP4A, KIF1A, KRAS, LGALS4, NOS1AP, PTPRT, QPCT, QRFPR, RAI1, RAI14, RASGEF1B, SCARB1, TADA2A
Column: ijms-16-02145.pdf-4-Gene

Paper: PMC4307354
